Paper: PMC11972577
Source: Rummagene, which extracts columns of genes from supplementary tables. Genes are given as human symbols even where the study used another organism, and not in the table's order.

Column: jir-18-4627.nxml-Table_2-Unnamed_0
Genes (10): FLT4 SELP VEGFA SDC1 KDR SELE PECAM1 MMP1 VEGFD ANGPT1
